Paper: PMC5344932
Gene lists read by software from the paper's tables and supplementary files (Rummagene). Names were converted to human gene symbols, whatever the organism studied; row order is not kept.

Column: Table_1.XLSX-Table_2-Brain_Enriched_Randomized_Gene_Set
Caption: Click here for additional data file
Genes (119): ACTB, ALAS2, ALDOA, ALDOC, APOE, AQP9, ARHGDIB, ATP5F1B, ATP5F1E, B2M, BEX1, BSG, CALM1, CALM2, CALM3, CAMK2N1, CD53, CD74, CLU, COX8A, CPE, CRYAB, CST3, CST7, CXCR1, DEFA3, DUSP1, EEF2, ENO1, FAM107A, FBXL16, FCER1G, FCGR3B, FKBP8, FTH1, FTL, GAPDH, GFAP, GLUL, GPSM3, HBA1, HBA2, HBB, HLA-A, HLA-B, HLA-C, HLA-E, HSP90AA1, HSPA8, IFITM2, ITM2B, ITM2C, KIF5A, LCP1, LDHB, MBP, MNDA, MT-CO1, MT-CO2, MT-CYB, MT-ND1, MT-ND2, MT-ND3, MT-ND6, MT3, NDRG2, NDUFS5, NRGN, NSMF, OAZ1, PAQR6, PEA15, PEBP1, PFN1, PLP1, PSAP, PTGDS, R3HDM4, RAC2, RHOG, RPL10, RPL13A, RPL19, RPL35, RPLP1, RPLP2, RPS11, RPS12, RPS18, RPS27A, S100A11, S100A12, S100A6, S100A9, S100B, SCD, SELENOW, SELL, SERPINA1, SLC17A7, SLC25A39, SNAP25, SNCB, SPARCL1, SPI1, TAGLN2, TLE5, TMEM59L, TMSB10, TMSB4X, TPT1, TUBA1A, TUBA1B, TXNIP, TYROBP, UBB, UBC, UCHL1, YWHAH
